Source: Rummagene, which extracts columns of genes from supplementary tables. Genes are given as human symbols even where the study used another organism, and not in the table's order.

Genes (19): EMCN MCAM MUC1 MUC12 MUC13 MUC15 MUC16 MUC17 MUC19 MUC2 MUC20 MUC21 MUC22 MUC4 MUC5AC MUC5B MUC6 MUC7 MUC8
Column: cancers-15-01491.nxml--Gene
Caption: mucins include the gel-forming MUC2, MUC5AC/B, MUC6, and MUC19, and the non-gel-forming MUC7 [12,13] (**Table 1**)  The Mucin family of proteinsMUC1MUC2MUC3MUC4MUC5ACMUC5BMUC6MUC7MUC8MUC9MUC12MUC13MUC14MUC15MUC16MUC17MUC18MUC19MUC20MUC21MUC22MUC24

Paper: PMC10000725
